Paper: PMC8972089
Source: Rummagene, which extracts columns of genes from supplementary tables. Genes are given as human symbols even where the study used another organism, and not in the table's order.

Column: NIHMS1791225-supplement-Jedynak22_SI_Table_S2.xlsx-Suppl_Table_2-Unnamed_8
Caption: protein coding genes, one RNA gene, and four intergenic regions (Fig. 3, Table 3, **Supplementary Tables 2**)
Genes (19): SOX21, CA5B, NAALAD2, SLC17A9, GCA, ART5, FGF12, RAPGEFL1, FOXS1, PARP10, SPIB, FDFT1, MYH3, EPS8L1, REPIN1, TCF21, ZSCAN16, OLFM2, TIAM2

Column: NIHMS1791225-supplement-Jedynak22_SI_Table_S3.xlsx-Suppl_Table_3-Supplementary_Table_3_Non-exhaustive_list_of_the_function_of_the_genes_associated_with_phthalate_exposure
Caption: 25 DMRs associated with phthalate biomarker concentrations during pregnancy (Šidák-corrected p-value < 0.05, Table **3**)
Genes (22): FDFT1, OLFM2, GCA, TIAM2, MYH3, ART5, SPIB, REPIN1, RAPGEFL1, ZSCAN16, HS3ST3B1, SLC17A9, HSPA1L, FOXS1, NAALAD2, TCF21, SOX21, FGF12, EPS8L1, HSPA1A, PARP10, CA5B
